Paper: PMC8484015
Source: Rummagene, which extracts columns of genes from supplementary tables. Genes are given as human symbols even where the study used another organism, and not in the table's order.

Column: 41388_2021_1978_MOESM2_ESM.xlsx-Sheet1-Unnamed_7
Caption: Among the **1**  Supplementary Data 1
Genes (1646): CERKL AVL9 TXNL4A THAP12 LMNB2 SEMA4C ARHGEF15 SZRD1 SLC44A1 ATXN3 GSE1 FAM20C MTMR3 FXYD3 KCTD7 CPNE4 ITGAE EIF4A1 SMARCB1 ARL5A GRK5 FOXK2 ING5 GIPC1 EHD2 LZTS2 PPP2R2B ADAMTS15 FEM1B SGPL1 CTPS1 TRAPPC6A POU5F1 UTP11 ATP5F1B TOB2 COL5A3 PTGES3 KRT4 NYNRIN OTUD7B FJX1 CDR2 NRIP1 DPYD CDH3 PHACTR4 PDLIM1 HMCES DIP2A DIP2B CCP110 SIK1 CBR3 SYNRG INTS11 PABPC4 SPIRE2 SLIT3 PDIA2 HEATR3 MINK1 RBM5 WAPL ZC3H3 JPT1 LUZP2 PICALM PHF23 PPM1K ADORA2B ZNF638 SPTBN2 NPEPPS GLRX3 ZNF219 CEP192 AXL MAP4 MCEE PALD1 XYLT2 RMI2 HNRNPC SPINK5 ADAMTS6 CSNK1D MKNK2 SNX14 ATM NIBAN2 TCF7L2 SUN2 ZNF551 CEP164 MDM4 ENTR1 CSNK1A1 PKM EEF1A1 POFUT4 PRXL2C PTGR1 MTCH2 CLK1 CDK4 SPSB3 GNA12 TXNL4B RHBDF2 COL26A1 MAGI1 RNF115 MYH9 ACTN1 ATRX TAF3 ATP13A1 MATR3 LUC7L SLC12A9 NCOA3 BSDC1 FGFR4 SLC35H1 LMTK3 NUP42 C1orf52 RAPGEF1 FANCC MYOF ZFP36L1 DAB1 COP1 CHTF8 PRRG4 VCL LAMA5 COX18 AFF1 HCN2 CDC42SE1 KRT17 ABI1 CNTROB NDE1 PCSK7 TONSL BMPR2 ZNF254 PHLPP1 VPS45 ZDHHC8 MMS19 RCOR1 EPS15L1 UBE2W ODC1 TCEA3 EZH2 PIK3R3 NHERF2 PTHLH BLCAP MRPL37 SEMA3C PCBD2 EMC1 COX4I1 TTLL12 GLS2 CBX5 NDUFB2 XPR1 DARS2 ARL6IP4 HSPB1 MAPRE3 HNRNPA2B1 POLR2A BCL9L ATL2 TNRC6B ICAM1 ITPR3 DMAC2 ANXA1 GFOD2 GSPT1 HM13 RILPL1 ANAPC16 MYT1L ACTR2 DENND2C PRR14 DVL2 RPL7L1 FCHSD2 COL9A2 STK35 NTM SPINK13 SERINC2 ESYT2 CYBA SSPN ITPKB SH3PXD2B CYSLTR2 RAB6A EPB41 ZNF517 TNFRSF21 LAMC2 VCP SENP5 HIP1 TMEM106B RAP1B ARID1A ZMYND8 FZD4 MFN2 ANKRD33B ARHGAP21 TSPAN4 ZNF7 MIA3 INTS2 TMEM240 WHAMM BICDL1 SDC4 RAB5IF RNF168 RBM47 MRPL14 DENND5A EYA2 HFM1 GRHL2 RBM4 NCOR1 MAP4K2 ZNF736 FOXK1 RAB40C RNF4 IFNGR2 PEF1 LGALS3BP TXNRD1 BCAP31 MYO18A THSD4 DTX3 MAU2 ATP6V1G1 P3H1 RPL11 BCR PPM1N PPP1R3D HMGN5 ATAD2 SASH1 MEX3C USP7 MTSS1 PTPN12 GNPAT PLEKHH3 EEF2 VPS28 POMZP3 GABPB2 KEAP1 SYMPK SIN3B ZNF721 PPL TBC1D22A DDX3X FBXW2 CUX1 DPH1 CDK17 ABHD15 XRCC6 RNF166 DRG1 KLC1 KREMEN1 TRAF1 ZSWIM6 STMP1 CAPN15 SPINT1 EIF4B ARRB2 DHRS13 PPP1R13L ICE1 TBX1 GABARAPL2 TMEM50B ESPN SPATA20 UBA6 TSLIG1 SPDYE18 MED24 NLRP1 PACS2 NDUFS7 FBXW11 CRAMP1 MPP7 HSPA4L GSK3B MRI1 ATP13A3 MICU2 RNF213 WRN SOD2 RFX2 OGFRL1 RPL13 ATP5F1D SUMO1 PIAS1 MAPK6 GPC2 GPATCH2L NUDT22 TBC1D20 SRR GATAD2B THBS3 AGRN MTCL2 LTBP4 ANKRD10 DEGS1 NOL9 RPS14 DDHD2 KLHL27 SLC35E1 RELB LARP1 BDP1 EIF3K PLXNA1 RTN3 YWHAE CENPB FBXO11 RAD9A PEX13 CRELD2 TRIO STK40 SOX18 DNAJC21 S100A9 MEGF8 RAMP1 GOLGA3 ARHGAP5 IL6 TP63 PUS7 E2F5 FGD1 SMAD3 MIB1 AMMECR1 SIK3 CHD2 GHR C11orf58 TWIST2 TM4SF19 NECTIN4 STAG3 MYO15B RAB25 EIF4G1 SORBS3 CRACR2A RAB1A COX7A1 KSR1 MRPS21 ENOSF1 AHNAK RBM38 UBA1 CCDC92 HSBP1L1 DUOX1 ZNF629 HRAS ACSF3 ARID3A CERS4 KYAT1 MNT CEMIP F11R PYGB PSMD5 TTC17 BRCA1 AUH TAMALIN RCC1L PTPRF RBX1 SLMAP BNIPL MYL6B TIMM50 REXO2 DUSP18 PLIN3 TUT4 TSNARE1 USP22 PIAS4 UBE2N CLK3 COL16A1 ZBTB42 SERPINE1 HS6ST2 CBLB TNRC18 PRKCI CCND3 USPL1 PSRC1 SMAD2 GRB2 PAFAH1B1 UBR5 RALGDS ACSS3 ZDHHC7 EMP1 LPCAT1 B4GALNT3 C1RL SFPQ NCOR2 EHBP1 NAA60 NMU TRMU ZNF320 PRKN TPR HINT3 MYCL FBXO28 STK38 WNK1 APBB1IP MYO5A PRSS22 SMURF2 UBE2V1 DNASE1L1 RFNG AKIRIN1 MUC19 RPRD2 IST1 TMEM170A ITPR2 EPS8L2 SS18L1 G3BP1 GRK2 RAPGEFL1 HMGB1 RABEP1 THOP1 NCAPH2 WDR1 OSBPL8 PHF14 COL6A6 NQO1 CIBAR1 PMEPA1 EPHB4 PLCD3 SGTB STOM CLSTN1 MYH7B KIFC3 CNOT3 PNLIP PTPRA SYNC CTSB TRIM28 CYRIB RLF CNOT12 PHLDA1 INPPL1 IRAK4 MEX3D VGLL4 TSPYL1 CPSF2 SSH2 ANO2 H2AC6 RASA1 ITGB4 SPOP JARID2 RBM43 BCL2L2 FOXP4 BCAT1 FEZ1 NXN PFKFB2 KANSL3 TMEM238 KIAA0319L BAIAP2 BRD4 TES PCNX2 FRMD8 ZNF439 WWTR1 PAK2 CBY1 LPCAT3 OSTF1 USP9X NUP98 RGS12 ARPC2 PELP1 CDIP1 EIF2S3 TRAF3 CD24 ARID2 AXDND1 TPST1 RCC2 USP48 DICER1 CALU ZSWIM1 NACC1 SFXN1 SNX1 GGT7 ATP6AP1 CPNE2 MYL5 PTAFR SF1 SBF2 NNAT ARK2N GEMIN7 WIPF2 USP16 BCL2L2-PABPN1 TRPM7 RUNX1 DRC9 RASD2 SCAF1 IER5L ST3GAL2 RIT1 EGFL7 SH2D2A TRAPPC11 ZNF697 ZNF714 TUFT1 BOK ELAVL1 COL1A1 CAPZB SLC38A10 MAP2K2 CMSS1 TRA2A SLC16A4 MVP GNAL ANKRD13D CLDN12 CDH7 NECTIN2 DDX50 ARPC3 ERI2 STK11 SUMO2 SFI1 PALLD SHB PDE7A NOL10 FBXO16 UBE2D2 SELENOO TAF6 NCOA1 KDM2A SPG11 UBQLN4 HUS1 TIAL1 TUBB6 MROH1 MUC1 ARHGEF18 ACTR1A ILKAP TBC1D10B EMP2 HADHB SSU72 PDLIM7 AKT1S1 ZNF875 NFATC3 GAB2 IL26 COMT GID8 MEGF6 ABL2 PPP2R5C STARD10 QPCTL PRCC SLC37A2 ZNF397 COL27A1 MELTF AFF4 CPD NPIPB5 CTTN LCP2 SVIL UBXN2A DCDC1 RDH13 HIF1A C19orf12 ANAPC5 ZNF143 RNPEP CD82 WDFY1 OGFOD3 LONP1 LAMB1 MRTFA NFE2L2 EVL PPP3CB NT5C2 EEF1D UBAP1 TOP1 XKR4 KRT13 TAP1 PPFIA3 EVA1C ZDHHC14 CELSR1 RIPK1 SGCB AGO3 PNPLA2 CTF1 S100A8 TAF4 PSIP1 KCTD1 PTPA GLTP OAS2 CUL9 ATP5MG GAS6 MED21 ZC3H4 TP53BP1 EGFL8 LAT2 GPBP1 SLC38A1 SRGAP1 STRBP CCDC120 TENT4A PRDX1 MECP2 GTPBP2 CENATAC ACYP2 PPP4C TRAF3IP2 SHISA5 LDLR TPRN PPP1R9B VSIG10L SP100 GAA NR3C1 IKBKB MRPL23 LDLRAD2 PXMP4 JOSD2 ARHGAP30 RNF126 KRT19 AIMP2 CORO7 NCKIPSD TNRC6A ANO8 LATS1 FOXO3 SLC25A16 GCLC ZNF700 CD151 PURB CYBC1 PLVAP RNF38 MGRN1 SMARCC2 SQSTM1 ZKSCAN1 PHC3 NOVA2 MPRIP PLXNC1 PLEKHM2 IL1RN UBE2H FUT2 NFIA MAP2K7 NONO TBCC GNB1 MYO9B TCF7L1 TP53 SIPA1L3 RAB22A DGCR2 SPNS2 GYS1 METTL3 ADAMTS2 VIRMA CERCAM PPP6R3 KPNA6 UCKL1 TRIM66 PPARA OPLAH SULF2 PLOD3 YAP1 NAT9 SPTAN1 STK24 ZSWIM4 KCNK6 THOC2 QTRT2 TCF25 SKA2 MYBBP1A TJAP1 PKD1 HYAL1 SH3TC1 GRHL3 LIMD2 CRTC3 VPS36 TNK2 KAZN KDSR TP73 FAAP100 CENPV FHDC1 TFRC ZBTB7A GIT1 C6orf132 CHMP1A ABTB2 MBNL2 CARD11 CDC42BPB TYK2 SHANK1 H3-3A TRPC4AP FAM13B ZNF486 ZC3H6 ATP6V1A KCNQ1 D2HGDH CALCOCO2 PTPN14 BMERB1 RXRB UBIAD1 FBXO3 CLCN7 TSC2 NTN1 PRKACA KLHL7 ARPIN PRKCSH SRRT TPM3 TLE3 ADAM9 TAF13 MTDH BNIP2 GLYR1 LDLRAD4 VHL S100A14 TIMM29 MDGA1 PPP1R16B SYNCRIP CSMD3 ARID3B ALS2CL ST6GAL1 DNAJC5 SOX12 GATAD2A C3orf52 SLC66A1 CHPF2 EEF2K ARPC4 RAC1 NFIC PSMB5 POLR1G PACSIN2 GMEB2 SHANK3 LIMS2 ARHGEF28 PER2 VMA21 NFAM1 RCN1 RRAD CSTA TAPBP AKAP8L SP1 CAND1 KIAA1217 NR2F6 CFAP410 AATF ASB6 TMPRSS15 INO80 PRRC2B HRH1 OGA PRPF40B NACA GNL3 ACAP2 C8orf44-SGK3 CHP1 MAEA C10orf67 PLCG1 RAD51B SYNDIG1 PDIA3 NAA10 ARHGEF12 MEF2A R3HDM2 TMEM190 RFWD3 ZNF791 COX7B TTN PPP2R5D ZCCHC2 PSMG4 BDH1 ZFHX3 DSC3 FAM50A LRIG2 BPNT1 SCAF11 MXD1 LLGL1 SPATS2 ZNRF1 HMOX2 MZF1 DCP1A TVP23C-CDRT4 SUPT6H ESRRA NPIPB4 DOK5 PFKFB3 MAPKAPK2 TESK2 KRAS ANKRD17 GPATCH8 PSMD6 GRHL1 CD47 PCYT1A TALDO1 THADA PATJ PLXNA2 ADRM1 PPP1CB RAB10 ITCH NETO2 RASSF9 THOC7 MRPL42 ZNF91 GTF2B THUMPD2 HERC4 CIAO3 RHCG ZBTB35 MAPK8IP3 FAM168B TAB3 ANKRD13B INTS8 FRAT2 DGCR8 ABHD8 SHLD2 NOTCH3 ABHD17A PHLDB1 GLE1 ZNF785 KLHDC1 UBE3A RNF24 RPS6KB1 SENP3 CSNK1E CENPA ASPSCR1 TIA1 TBKBP1 HELZ TUBB SPAG7 RNF217 MEX3A BABAM1 LTB4R2 LY6G5B GRAMD4 CKAP4 CEP131 IQCE NKX6-1 POLR3D TOM1 PTK7 LRFN4 DHX9 RPS23 TGFBRAP1 HDAC1 LRP11 ABLIM1 ANKDD1A IQCN RYK CREBRF TSEN54 SOBP PSMC1 MEGF9 C19orf25 SUMF2 S100A2 BICC1 ACTN4 ASH1L MAML2 MICAL3 OLFM2 OR5H15 ACSBG2 NUTF2 TMEM129 HMCN2 CHCHD10 TXNDC15 MYO1D TRIM56 AIF1L MOGAT1 TPM1 SLCO5A1 LRRC14 FASTK SNF8 NPAS2 CEACAM19 CEP170B SEZ6L CEBPD MAML1 TRPV4 RHOT1 LTBP3 RBM39 PAN3 SPRR2E SH2B3 RAB11FIP3 RNPEPL1 CFLAR MED29 DNAH14 XIAP PDPN GALNT11 PPFIBP1 VPS54 RHOA CHST12 MIGA1 UBXN6 TSC1 TCFL5 CLEC7A DNAAF9 UBE3C AP5Z1 CAMSAP3 FMN1 GNAS NBEAL1 INAVA PROSER3 EVPLL ASTN2 GAPVD1 TRIP6 STARD5 PLPP5 PDSS2 PITPNM2 COL3A1 CENPP FBXL7 IWS1 WDR74 QRICH1 ZACN EPHX1 CYFIP1 KIF13A TMEM127 ACTR3 YIPF4 NUDT13 FOSL2 ARRDC1 PCM1 MAN1A1 STARD7 STAG2 SPPL2A PTOV1 TPD52L2 MPV17 ARF4 UBE2E1 EML3 DACH2 TPRG1 TFPT SKI ZNF581 MARK4 ZNF101 LRP2 C3orf38 SEC31A OIP5 DHX57 FAM193A ABR CAMTA2 ADCY7 PTK2 CLUH ZNF707 AKT1 LRP5 GATD1 ANKRD11 EIF4G3 AAK1 CCSER2 ACVR1 SLC60A2 CLIP1 NAMPT KPNA1 SLC6A8 GPN2 RAB13 USP1 HOOK3 GGPS1 PRELP ZNF789 SURF4 TMEM45B AKT2 EIF3L TMEM267 WIPI1 NAV2 CAMK2N1 PIM3 MMP28 SEC61A1 DNASE1 PLEKHG3 CNIH2 ELL2 ABHD3 TAF8 TBCD KLHL24 ASH2L CCDC88A TNKS PCLAF MET UGT1A9 IKBKG CNEP1R1 FAM149B1 PSMF1 SNRPC MTHFD1L GPI EXT1 PSPH RCC1 SH3RF3 PLCH2 PGD KIAA1614 EPN2 COA1 KLHL22 MX2 CSTB ADM USP14 SBNO2 MGST2 YTHDC1 TRERF1 FKBP5 WDR45B LAMB3 NUP160 COX6B1 DNM2 PITPNC1 MKLN1 EHMT1 COL4A1 NAPRT PLEC MAL COL1A2 ANAPC7 NELFA NPLOC4 HDLBP CHFR GABRE AADAT CA6 L3MBTL2 SPTLC2 TYSND1 NRTN YEATS2 RAB7A EXOC7 EXOC4 WAC ACIN1 OGFR STRA6 RIOK3 AOPEP ARHGAP25 POGK PDLIM4 LRCH3 NSUN4 SNX6 B4GALNT4 SPRR2A CTNS FLCN B2M ADAMTSL5 LGALS3 NMT1 CLMB POLR2M PTCD1 SLC25A17 SLC26A6 ADAMTSL2 CCDC124 BECN1 IFNLR1 EGLN1 USP49 CREB1 FTO NHLRC3 ZNF808 COQ4 ARAP2 SOX21 DTX3L RAB11A DMGDH KIFC2 MCRIP1 CEP20 MNMIP1 KCTD2 RORA ZNF655 STAB1 RAB5A KRT75 SMU1 MCOLN2 RBMS1 SP140L PSD3 NUCKS1 ZNF777 SOWAHB CKLF RBMX ZNF543 PLPP3 MAPKBP1 MSANTD2 TOM1L2 RANBP3 NDUFS1 CD1A EPOP POMT2 CTCF SFXN3 DYNLT1 AP4S1 TXN CPOX WTIP FKBP1A ZBED4 UNC80 FTH1 RNF114 PACS1 ZNF440 AACS SPG7 DAZAP1 NDUFAF1 CYTH1 BRI3 CBFA2T3 PMS2 TRAPPC2L SPG21 NSUN2 ZNF814 TMEM184B DGKZ UNKL CALM1 CEP350 PEBP4 SHROOM1 AHI1 PIK3C2A NOXA1 PITPNA WASF2 ARRDC2 PRIMPOL ANKH PA2G4 SRPK2 BICD2 RFLNA C1orf174 CIZ1 FBXL20 NPTXR H3-3B ANKRD9 GAK UBE2D3 NUCLEOLIN UBA7 ARAP1 KIAA2013 HPS6 YWHAQ UBE2K TOR1AIP2 HNRNPH1 CAMK1 YWHAG METTL23 CAMK1D PGAP1 ACTR6 UPF2 KPNA4 CACNA1C ULK1 INSR UPF1 MYO5C KIAA0319 F3 ZNF506 ASB13 TMEM266 SLC25A12 CASP8AP2 SETD5 VASP TMCC1 VPS13D TMC6 LSM12 WDR45 GCHFR UBE2G1 NHS DST NCBP1 MARK3 VPS37D CMC2 SLC37A3 SPRR3 UBR2 MAMDC4 ABCC3 CANX NGRN HNRNPM ZC3H14 MAP3K12 CHD3 RBM25 MTFR1 ZNF282 COL4A5 MAVS ERC1 SCO1 RBFOX1 DESI1 ZCCHC8 VMP1 JUP FAF1 PNKD AEBP2 HDAC4 NUDT3 MIDN METTL25B ARHGEF17 CHST3 CCDC51 NOTCH1 GTF2IRD1 MCCC1 EPB41L1 HNRNPL ZNF20 RPL27A SEMA6B HYI BAZ2A STUB1 ZHX2 TMEM94 TOP6BL ABHD14B TMEM138 BCAS3 RABL6 VPS37B MAPK1 MACF1 PTTG1IP NHSL3 ALDH2 RHOF OXSR1 MKRN1 TAF15 AP1G1 UST RABEP2 ZNF771 NIPSNAP2 NFAT5 SLC6A7 CD6 ARIH2 TERF2 LYPLA1 SLC6A9 MID1IP1 RPL34 SKIL SSH1 POGZ TEKTIP1 ZBTB17 SEC16A TPM4 GPR157 C2CD5 FSTL3 MINDY4 RPLP0 TGM3 GSDMC CTDSPL2 DAAM1 ZFTA ITGAX TBC1D13 TMEM134 CBARP POR PTPN6 CHTOP FAM234A VWA3B DLG2 CLMP ADGRG1 VOPP1 FCHO2 TPMT USP54 ZNRF3 SWAP70 SPAG16 ERBIN YES1 RPS3A OGDH CIC GZMM PRDX2 PCF11 SMURF1 DHX16 PLEKHA5 PPP6R1 OTUD5 MRPS5 KLHL23 CCNL2 DNM1 RYR2 RAB11FIP1 ASAP2 KPNB1 KMT5A CTBP1 ZCCHC7 CLASRP AGAP3 CNST PHAF1 RBM6 DLK2 NARF PPP4R3B ADAM15 KIF1B TTC19 THAP5 MRPL34 PIP5K1A ECE1 VDR PSD4 HSPG2 PLAU SPNS3 STAT6 LMNA CACUL1 C8orf76 SREBF2 MRS2 CDK5RAP3 GNPTG EFR3A ERO1A IL18 STIM1 PXDN NUDT19 PJA2 GRIN2A LBX2 STAT3 EXOSC5 NBEAL2 TMEM43 ULK2 UFD1 ODF2 MOB3A SEMA4B LPP ZBTB48 VAC14 RABGAP1L LRRC7 HNRNPLL RBPJ PSMB7 TATDN1 PI4KA USP4 KLF16 P4HB DMD OBSCN CERS5 XPNPEP1 STAU1 PRKG1 RPS11 PEX11B FURIN PARP12 RSRC1 AKAP8 EEIG1 GABARAPL1 CRISPLD2 PLPBP HOXA3 UPP1 RNF170 HEATR5A SKIC8 SUDS3 CRNN PUS10 ZNF260 ADAM19 AGO2 ATF3 ZNF337 FOXD1

Column: 41388_2021_1978_MOESM3_ESM.xlsx-Sheet1-Unnamed_1
Caption: It is known that RNA methylation regulates its target RNA by reader proteins [**2**]  Supplementary Data 2
Genes (522): ACTN4 DLG5 RPS9 CDC5L RRBP1 NPM1 MTCL2 USP10 NHSL3 LIG3 STRAP TOP2A MAP7D1 EIF3E HELZ SRP54 DHX37 EIF2A EIF2D GTPBP1 CPNE3 RPL11 LUZP1 PHGDH GLUD1 CTNND1 HARS2 MSH6 MYBBP1A UBAP2L EIF3A RARS1 MYO5A NMNAT1 HSPA14 LRRFIP2 RBM27 MYH14 GTF3C4 CCT8 QARS1 TBC1D10B HSD17B10 SF3B1 RRP12 FTSJ3 LARP4 DHX30 SPATS2 NSUN2 CAPZB HSPA9 SFPQ TUBGCP2 GTPBP4 UACA GNL3 NUCLEOLIN PPFIBP1 TRIM28 EIF3D SRP68 TCERG1 MARF1 PKM LMNA RACGAP1 RCC2 FXR2 ACTR2 EIF4A3 CCT2 CTBP2 KEAP1 RANBP2 RPS2 CC2D1A ZCCHC3 AP2B1 SACK1B DDX20 HDLBP EDC4 EPS8 HSPB1 PFKP MDC1 DBN1 DDX1 EIF4G2 AGO2 MYO1E APEX1 MYO5B CSNK2A2 PRRC2A SETX RECQL UHRF1 XRN2 DDX17 RPN1 FASN CELF1 SRBD1 IFI16 SRGAP2 TARS2 KANK2 TOM1L2 PTBP3 SPTLC1 PYCR1 SEC16A TRIM25 ABCE1 LIMA1 LARS1 GCN1 SEPTIN9 SERPINH1 CCT4 MYOF CAD RPL10A JUP MPRIP GIGYF2 AP3D1 MYL12A STAU2 PCCB ABCF2 CMAS EFTUD2 TMPO CKAP5 UFL1 EIF3M RAB7A RICTOR ITGA6 PARP1 ZFR CCT6A PTK2 KIAA1671 ITGB4 LRPPRC HSPD1 UQCRC2 IQGAP1 SQOR CCT7 THUMPD1 HSP90AB1 RPS4X YBX3 RPS3A DNAJC9 NCBP1 ACACA MYCBP2 CCAR2 WDR11 PA2G4 PRC1 DDX46 PIP5K1A MYO9B ECT2 SMC3 SMARCA4 STAU1 PABPC1 KIF2C ATP5F1A SPTBN2 EIF3L HSPH1 ANLN EIF3G KIF4A HSPA1B EIF3B RPLP2 AIMP1 ANXA2 NMD3 TRIP4 LSG1 TXLNA PUS7 LMO7 SNX17 ERCC3 ANKRD17 SRPK1 SPATS2L KARS1 NUDT21 RPS13 OASL PKP3 CORO1C SRPRB EIF3C RASAL2 CSDE1 SRP72 ALDH3A2 XPO1 LIN28B PRPF3 PPIB ZC3H15 MYO1B MYO18A BRIX1 ASPH ITCH SSRP1 LRRC47 OAS3 RAVER2 CPT1A PRPF8 RTCB SPTBN1 RPL18A MCCC1 ASCC3 TRIP12 HSD17B4 MARS1 EIF2S3 SART1 DNAJC2 EIF5B FARSA NXF1 DRG1 DOCK7 RPL3 HNRNPUL1 RPL6 NMT1 THAP12 RBM26 DIP2B RPL8 GTF2F1 EIF2AK2 EIF2S2 MED1 FUBP3 UNC45A HSP90B1 SF3B3 SVIL CGN SACK1H DICER1 EIF4G1 CLTC UPF2 BAIAP2L1 DSP PKP2 RPS3 MOV10 YBX1 MYH9 MCM7 CSE1L DDX54 PLEC SPIRE1 RPSA NAT10 LAMB3 DDX41 ELAC2 COPB2 RPLP0 DST POP1 ETF1 ATP1A1 GNL2 FEN1 LARP1 FOXK1 CAPRIN1 HELZ2 ABCF1 TRMT10C ZC3H4 ATP2A2 DYNC1LI1 SMC1A CYFIP1 PRRC2C IGF2BP3 HNRNPLL MYO1D AKAP13 ITPRID2 SYNCRIP CRYBG1 DHX36 NKRF ILF2 KIF1C RUVBL1 CCT3 PLCB3 DHX9 NCKAP1 EEF1G PFKM HSP90AA1 MTREX CELF2 EPRS1 DHX57 SERBP1 RPL5 FAM120B RFC5 WDR6 TCP1 HNRNPR CCT5 SRPRA KPNA2 TPM3 COPG1 FMR1 GEMIN5 SSB TSR1 ESYT2 CNOT1 FSCN1 DDX47 IARS1 SEPTIN7 EPHA2 SRRM2 FLII TRIM27 LAMC2 SAMD9 POLR1A RSBN1 PYCR2 EEF1A1 RBM14 RFC4 ADAR ACTN1 PCCA AHNAK HNRNPM ENO1 PEG10 TUT7 MYH10 CNOT12 ACSL3 TRMT2A DNMT1 UPF1 SUPT16H RFC3 RFC1 ACLY MTDH TRIM56 NONO SF3B2 MATR3 PRKDC GTF2I RTCA RBM39 EVPL ILF3 ZNF622 DDB1 DNAJC13 PRPF19 HSPA5 CSNK2A1 EXOSC10 ATP5F1B RPL7 MTCL1 AP2A2 XRN1 DHX15 TOP1 FARSB CDKN2AIP PACSIN3 DDX31 TOE1 DEK PCBP1 KRT18 ARPC2 ATXN2 DDX5 EIF2S1 MCM3 CDK1 SNRNP200 XRCC5 RAVER1 DARS2 LAMA3 EIF4A1 DDX21 TANC2 RPL7A GTF3C1 STIP1 MORC2 DDX24 GRWD1 PCF11 NOMO3 ACTR3 RPS19 VCP RPS5 DARS1 RPL4 LYAR TMOD3 ITPR3 MEPCE PPL SGPL1 MTHFD1 NUMB DKC1 EPPK1 EIF3I GEMIN4 PFKL NAA15 TUBG1 RACK1 PALM2AKAP2 IPO9 ZNF598 SART3 HSPA4 YTHDC2 TNRC6B PPFIA1 KIFC1 EZR MICAL3 UBR5 DYNC1H1 U2AF2 RUVBL2 G3BP1 DDX6 HMMR COPB1 SPECC1L PABPC4 EEF2 MAP4 FLNB NOP56 MYO1C TRMT6 MCCC2 ATXN2L SHMT2 SKIC3 RPS16 SND1 EGFR PLK1 CTTN TUBGCP3 SMCHD1 AP2A1 RSL1D1 AP3B1 NUFIP2 DHX29 VPS35 MAP1S COPA LAD1 SKIC2 ZNF574 HSPA8 PC SACK1D PPP1R13L FAM120A DIMT1 TNRC6A AP2M1 IGF2BP1 HNRNPUL2 XRCC6 LARP7 FLNA RAI14 IGF2BP2 NEMF RPS8 MIOS
